Paper: PMC12110716
Source: Rummagene, which extracts columns of genes from supplementary tables. Genes are given as human symbols even where the study used another organism, and not in the table's order.

Column: cells-14-00686.nxml-Table_1-Genes
Genes (16): ACTB, CD44, CDH1, CDH2, FN1, GAPDH, KAT5, LGR5, MYC, NANOG, POU5F1, SNAI1, SNAI2, TWIST1, VIM, ZEB1
